Paper: PMC8698597
Gene lists read by software from the paper's tables and supplementary files (Rummagene). Names were converted to human gene symbols, whatever the organism studied; row order is not kept.

Column: biomedicines-09-01808.nxml--Antibody
Caption: Z1 fluorescence microscope (Carl Zeiss, Oberkochen, Germany). The primary antibodies used are listed in **Table 2**  List of primary antibodiesAlpha-Actinin 4CD2APCDH3Integrin linked ILKNPHS1P-cadherinPaxillinSynaptopodinTLE4WT1ZO-1
Genes (6): CD2AP NPHS1 TJP1 CDH3 WT1 TLE4
